Paper: PMC8783165
Gene lists read by software from the paper's tables and supplementary files (Rummagene). Names were converted to human gene symbols, whatever the organism studied; row order is not kept.

Column: WJP-12-98.nxml--Unnamed_2
Caption: Eleven genes/Loci responsible for FTLE have been reported to date (Table **1**)  Eleven different types of familial temporal lobe epilepsyLGI1Chr12q22-q23.3Chr4q13.2-q21.3Chr9q21-q22CPA6FSChr3q25-q26RELNGALDEPDC5MICAL-1SCN1A
Genes (7): GAL CPA6 LGI1 DEPDC5 MICAL1 RELN SCN1A
